Source: Rummagene, which extracts columns of genes from supplementary tables. Genes are given as human symbols even where the study used another organism, and not in the table's order.

Genes (8): ALKBH5, METTL14, FTO, METTL16, YTHDF2, YTHDC1, METTL3, YTHDF1
Column: nanomaterials-12-00389.nxml--m
Caption: both physiological and pathological circumstances, including cellular stress, differentiation, development, immune response and tumorigenesis (**Table 1**)  Roles of m6A RNA methylation and dysregulation in cellular processes and diseasesMETTL3FTOYTHDF1YTHDF2METTL16METTL3/14ALKBH5YTHDC1METTL14

Paper: PMC8839700
